Paper: PMC8555349 (part 1 of 6)
Gene lists read by software from the paper's tables and supplementary files (Rummagene). Names were converted to human gene symbols, whatever the organism studied; row order is not kept.

Column: 12935_2021_2279_MOESM4_ESM.xlsx-Table_S1-Unnamed_0
Caption: compiled a non-redundant list of 723 human kinases from various literature sources (Additional file **4**)  Additional file 4: Table S1–S36. Tables associated with data shown in main and additional figures
Genes (719): DGKI STRADA DYRK4 ERBB2 PKD2L1 ACTR2 ITPKA EPHA6 NEK5 JAK2 ULK3 TAOK3 CSNK2A2 MAST3 MARK4 PIP4K2A GRK2 PASK PI4K2B PRKAR1A LMTK1 PIK3CG PCK1 CSNK1G1 NTRK2 STRADB ETNK1 PFKFB3 WEE2 AURKA PRKCQ GK MET AGER MTOR CERT1 TAF1L NEK4 MAPK8 SCYL3 DCK EPHA1 TRPM6 TSSK4 AK3 PIK3C3 EIF2AK2 MAP3K10 NME9 MYLK3 FN3K MAP4K1 POMK HK2 PHKA2 ACVRL1 PRPS2 PFKFB4 SIK2 MAP2K7 PDXK MAP2K5 MAP3K8 WNK2 DYRK1B ACVR1B CAMK2B SGK2 NAGK NEK2 MPP4 UCKL1 PFKM FAM20B MAP2K1 SHPK ALK MAP4K2 CSN3 CHUK CDK8 NTRK3 PKD1 PRKCI DLG4 TGFBR1 PRKCB MAPK6 SPEG MAPK10 CKMT2 MAP2K3 PRKD2 ANKK1 PFKP DLG3 DSTYK MAPK9 GUCY2D CDC42BPA TSSK6 LMTK2 ILK DDR2 ETNK2 GASK1A GRK4 RPS6KB1 GUCY2C MOS INSR BRAF CAMK2A TRIB3 UHMK1 EIF2AK3 MAPK15 SGK1 CDK13 HCK IKBKE AK7 TP53RK EPHA3 DLG1 CDK20 LATS2 EGFR TRIO BUB1B STK26 AKT3 EPHA5 CDC42BPG MAP3K14 TIE1 TXK PIM2 NAALADL1 STK24 RAD18 TRIM28 DGKD PRKAR1B FGR DDR1 PRKCZ PFKFB1 DLG5 TRIB2 EPHB3 AK1 PRKDC DCLK3 EPHB1 CDK11A TEC PRKCA MAP3K4 PKDCC CSNK1D STK17B MKNK1 CERKL PIP4K2B BAZ1A CAMKK1 LIMK2 PIP5K1C MINK1 STK17A ZAP70 PRKAB2 IP6K1 ALDH18A1 VRK2 PIP5K1A NEK11 FASTK STKLD1 AK9 MATK NIM1K BLK CDC7 CCT2 MAP3K19 PEAK1 CASK SYK DYRK2 DGUOK DAPK1 PRKAR2A BRD2 SPHK2 IKBKB AKT1 NME5 MASTL BMPR1A ACVR1C CDK9 MYO3B CDK3 TNK2 PAPSS1 FLT1 SBK1 STK16 NEK7 RIPK4 TRIM24 ARAF MYT1 CDKL4 PIK3R2 RNASEL MARK2 MAP3K11 NUAK2 TTK PRKAR2B ITPKC PI4KB LTK MAP4K3 RAB32 CSNK2A1 WNK4 RIOK1 BRD3 PAK4 AMHR2 PI4KA CDKL3 PHKA1 PINK1 SRPK2 TANK NME3 MAPKAPK3 CDK1 NLK FRK RAPGEF3 NPR1 PRKCD TRPM7 ACVR1 STK25 KDR PIK3R3 PDK4 PDIK1L STK38L LIMK1 DGKE ROS1 FER PKN2 NRBP2 MLKL CSNK1G2 TGFBR2 STK11 RPS6KA1 PAK5 TRIM33 SRM NME4 DAPK2 TYK2 MAPKAPK5 MAP3K5 IGF2R JAK3 PKLR BMPR2 SMG1 PRKD1 KHK DCLK2 PALS1 IP6K2 TRIB1 ABR ULK2 PANK3 OSR1 PRPS1 MAP3K9 CSNK1A1L ADGRA3 STK36 PRKX NEK3 MAPK3 GASK1B TEK SCYL2 MARK1 CDK11B FGGY PXK CLK3 CDKL2 RPS6KL1 SNRK RPS6KA3 MAP3K3 NEK8 TNIK NADK STK10 PDK1 NTRK1 CDK15 CSF1R EEF2K WNK1 PRKACG MIP CSK EPHB4 CILK1 MAP3K21 CAMK2G ULK4 PIP5K1B RPS6KA6 CRKL AAK1 GRK6 RIOK3 RAPGEF4 FES CDK2 DLK1 BRSK2 CDK4 PRP4K MKNK2 CDC14B FAM20A STK4 PRKAA2 SRC DCLK1 MAST2 PAPSS2 ERN1 NME8 MAP3K1 MAP3K2 RPS6KA5 HSPB8 PFKFB2 HKDC1 HIPK4 TESK1 STYK1 TSSK2 CHKA MAP4K4 RIPK2 BAZ1B PKN3 GALK2 BCR MAP3K13 RSKR CKM NPR2 BMPR1B STK38 CDK12 MERTK MAPK12 OBSCN TKFC FAM20C DTYMK RYK PDPK1 LYN DGKA AURKC PNCK FGFR1 STK32A ITPKB PDGFRB DMPK RPS6KC1 EPHA10 EPHB2 CLK1 PSKH1 STK39 PAK2 LRRK2 GK2 AKAP13 RAB38 CMPK1 MAG FCSK TNNI3K PRKAA1 PDGFRA CAMKK2 OXSR1 ABL2 NUAK1 RPS6KB2 SRPK3 EPHA2 PHKG2 EPHB6 DLG2 CKMT1B FLG ACVR2B SPHK1 TAF9 HASPIN CKB HERC2 RAF1 NTPCR RPS6KA4 CDKL5 DGKZ UCK1 BRSK1 DYRK3 MYO3A MAPK13 STK32C TPK1 STK3 MAP2K4 TLK1 LATS1 CLK2 HIPK3 PDK3 CHEK1 PCK2 SRMS TTN MPP1 IP6K3 CSNK1E BCKDK PRKAG2 PRKCG NME6 CAMK4 TWF2 CSNK1A1 GUK1 SCYL1 ABL1 ERBB3 SLK MAP2K6 DAPK3 IPMK EPHA4 PRKACA CDKL1 BMP2K PKN1 YES1 TK1 TRIM66 MARK3 PRKAG1 HK1 DGKH PIKFYVE MPP3 EVI5L MVK BRD4 SIK1 GRK5 ERBB4 PRPS1L1 AK5 CDK5 PTK7 MST1R TESK2 PIK3CB TLK2 MAK TTBK2 PFKL ADCK1 TK2 FGFR2 PAK3 CAMK2D SBK3 UCK2 PIP4K2C PGK2 CHEK2 MST1 CDK10 MAGI2 RFK RPS6KA2 VRK3 BTK FGFR4 BUB1 NEK6 PIN1 POLK CLK4 MUSK PRKG2 SIK3 ROCK2 CAMK1 TYRO3 DYRK1A TNK1 PAK6 SRPK1 STC1 ITPK1 PRKCH STK32B PAK1 CAMKV TJP1 AK6 TSSK1B HIPK1 MAP3K15 RIPK1 AK2 MARVELD3 CDK19 PLK1 PIK3CA MELK PLK3 DGKB TRRAP PIK3C2A GRK1 TBCK IRAK1 HUNK RBKS ULK1 ADCK2 TTBK1 EPHA8 WEE1 FGFR3 CHKB MAP3K6 EPHA7 BAIAP2 STK35 IRAK3 GSK3A NEK9 TBK1 ERN2 STK33 PRKD3 PHKB TWF1 PRKCE NRBP1 FYN SBK2 NEK1 CDC42BPB PIK3C2B ALPK2 NEK10 GAK NME7 BRDT COASY ALPK3 GRK3 PLK4 LCK PAN3 CSNK1G3 OXSM PIK3R4 TJP3 SERPINA2 INSRR CAMK1G MYLK4 JAK1 POLR2K COQ8A MAST4 HK3 GUCY2F PTK2 PDZD2 PMVK MPHOSPH6 GRK7 PBK WNK3 NME1-NME2 KSR1 PRAG1 AURKB ROR1 ADCK5 WHR1 PKD2L2 MAP4K5 ROCK1 AKT2 CDK18 RIPK3 MAP3K12 ATR PRKAG3 NDUFA10 TJP2 CDK7 HIPK2 PSKH2 ACVR2A MYLK2 CDK16 GSK3B EIF2AK4 ALPK1 PRKACB PIM1 MAPK4 TEX14 IRAK4 TAOK2 TAF1 KALRN MPP2 MAPK7 PHKG1 BMX ATM MYLK LMTK3 FLT3 MAPKAPK2 KIT MAP3K7 NRK IGF1R TSSK3 ABCC1 COQ8B MAP2K2 TAOK1 GALK1 CDK14 ROR2 PRKG1 LRRK1 PTK2B RIOK2 VRK1 POLR3K AK4 XYLB PKM PIK3C2G CERK MAPK11 ADK GNE MAST1 AXL PLK2 ITK SGK3 PANK1 PIM3 RET KSR2 CDK17 PDK2 MAPK14 STK31 IRAK2 FLT4 STK40 PGK1 PKMYT1 MOK PTK6 PIK3CD CAMK1D CIT DGKQ DGKG MAPK1 EIF2AK1 CARD14 RALB

Column: 12935_2021_2279_MOESM4_ESM.xlsx-Table_S1-Unnamed_2
Genes (716): FLT3 YES1 PRKAG3 RIPK4 PFKFB1 GNE ROR1 TYK2 CDK18 SRMS GRK2 HIPK2 MOK KHK PANK3 PIM2 RIPK2 DAPK2 MAP2K4 ALPK3 CHKA NDUFA10 PRAG1 WNK1 NME7 IP6K1 CCT2 TPK1 PAK2 IRAK4 LCK RPS6KA5 MAPK14 DCK BMPR1B CERK NPR2 ACVR1 STK33 TRPM7 MAP4K1 PAK3 PRKD3 ULK1 MST1 FASTK MYLK LYN MAP3K1 PIKFYVE NEK2 NME2 DYRK4 ITK TP53RK ILK MASTL PI4KB PIP5K1B ARAF IRAK3 DMPK IRAK1 MPHOSPH6 PBK PRKDC ROS1 PKD1 PMVK EPHA6 STK3 HK2 MAP2K7 MST1R RAPGEF4 PDPK1 PRKCB CKB FGR UCK2 MAP3K19 PFKFB4 BMPR2 FGFR3 BRAF ERN2 AKT2 CDK11A ROCK2 PRKD1 RSKR CDKL2 MAG TEX14 PAK4 TAOK2 MET HUNK GRK4 IP6K3 ALPK2 MAP4K2 TTN MAPKAPK2 CDK4 NEK9 STK32B PLK3 BMP2K PAK1 CDK20 PRKAA2 SMG1 BLK STK36 MAPKAPK5 BRSK1 CDK1 PRKAR2A ATR AK7 IGF2R UCK1 PIK3CB PIP4K2C FAM20A HK3 MAP3K13 CAMK2D IRAK2 TNNI3K LLGL1 STK24 CDK19 TSSK6 DLG1 XYLB MERTK CSNK1A1 STK38 PDK2 TESK1 MYO3A RPS6KB1 SIK3 DYRK2 SNRK MAP3K2 GUK1 COQ8A NTRK1 NADK ETNK2 CSNK2A2 CDK7 PKDCC PIK3CD CSNK1A1L ACVR2B TNK1 MAP3K15 CDC14B MYLK2 LATS2 NME6 MAP3K11 PKMYT1 SRPK2 CAMK1G GALK2 CDK17 EIF2AK4 MAP4K4 DSTYK JAK1 DGKG PHKA2 IKBKB FLT4 POLR2K RPS6KA6 PFKFB2 ADGRA3 SHPK PTK7 RALB MTOR MAP3K6 ACVR1B CDK11B NEK3 AMHR2 STK40 BRD4 ERBB4 KIT MARK4 ACTR2 TK2 FAM20C FGFR1 AGER MAPK10 PKN1 NUAK2 PRKG1 COPS3 PEAK1 ITPKB SCYL2 ZAP70 RAPGEF3 IKBKE STK4 FER PRKAG2 ACVR1C CDK5 DTYMK RIPK1 ITPKA MAPK3 AKT3 GUCY2F IGF1R CRKL TJP1 EPHB3 PRKAB2 CDC7 CSK ITPK1 NUAK1 EPHA1 MAST4 CSNK1G2 TLK1 TWF1 PRKAA1 TJP3 PRPS1L1 PFKL TSSK2 CDKL5 AAK1 NME4 MAP2K3 PKM EPHA8 PIK3C2A PRPS2 AKT1 OSR1 SPHK2 PRKD2 FLG KSR1 CSNK1G3 CDK10 PRKCQ MAP3K12 TLK2 PINK1 RPS6KA3 GSK3A INSRR EPHB6 NRK HKDC1 SGK1 LTK PRKCZ MAP4K5 AK5 JAK2 SIK1 PRKAR1B BUB1 POMK WNK3 CKM STKLD1 ADCK2 FGFR2 FYN TNK2 SLK ROCK1 PDGFRA CDK8 MAP3K7 AURKA MAGI2 GK LRRK2 PKD2L2 RAD18 PIK3C2B PHKG1 PRKACB CDKL4 GUCY2D PALS1 PIK3R2 CERKL EPHA10 STYK1 PDK1 CKMT2 KDR PDGFRB MAP3K9 RAB38 DCLK1 CAMK1 LRRK1 CILK1 MAP2K2 UCKL1 MARVELD3 SRPK3 BUB1B PAN3 PLK4 DDR2 MARK3 RET CDK16 BRD3 NME9 POLK AURKC PDK4 TBCK DCLK3 CDK12 CHEK2 FN3K PIK3CG GRK5 STK17A NME5 CDK9 MUSK CAMKK1 SIK2 NIM1K TESK2 MKNK1 PHKA1 RPS6KA1 SERPINA2 INSR MAP4K3 AK1 MAP3K3 TKFC MYLK4 DGKQ PFKP MAPK4 MATK FRK NME8 ULK4 PRKAG1 PIM3 BRDT TAOK3 CAMK4 OXSM MAPK1 DGKA DYRK1B NTPCR CAMK1D RPS6KB2 PDXK TRIB3 AK6 PSKH1 COQ8B LIMK1 TRIM24 AK3 COASY MAPK6 TTK EIF2AK2 CSNK1G1 TBK1 CSNK2A1 MAP3K10 MAP2K6 EVI5L CDC42BPA PDK3 PIK3CA MAP3K8 ULK2 SRPK1 MYO3B PIP4K2A NAALADL1 MLKL RIPK3 RIOK2 TTBK1 CDC42BPG AURKB PIK3R3 DGKI SRM TSSK4 PKN2 MAPK15 TRIB1 GRK6 ABL2 MELK PAPSS2 BMPR1A PRPS1 ALDH18A1 EPHB4 ERBB2 NPR1 VRK2 TYRO3 AK9 TIE1 NEK6 MAST3 DDR1 ABR MAK HIPK1 PRKCH MAP2K5 GRK3 PNCK MAPK8 MAPK13 MAP3K4 LMTK3 DYRK3 NRBP1 OBSCN PFKFB3 STK16 STRADA DAPK1 TXK PLK1 MAPK7 PRKCG RYK PCK2 CSNK1E CHKB SCYL3 SGK3 HCK STK32C BAIAP2 AK4 TAF1 CMPK1 CDK2 NEK10 PDZD2 JAK3 STK32A WNK2 GRK1 CDK14 STK31 CAMKV ERBB3 CLK1 RFK EEF2K NEK11 PI4KA MYLK3 PHKG2 EIF2AK3 TGFBR1 TJP2 OXSR1 DGKD PSKH2 MAST2 EPHB2 CARD14 NAGK PRKCE BMX CHUK MAP3K14 EPHB1 CERT1 EPHA4 GAK STC1 DLG3 HK1 ACVRL1 ALK TRIM28 TNIK HSPB8 ITPKC MOS MAPK12 SPEG PGK1 GK2 STK17B PIP4K2B STK26 CAMKK2 MAPK9 PIP5K1A BRD2 FGFR4 PRKG2 PCK1 CDK15 IP6K2 MKNK2 KALRN DLK1 STK25 PTK2B DGKZ RPS6KA4 ROR2 SPHK1 MAPKAPK3 WEE1 MPP3 PRKX VRK1 DAPK3 FAM20B WEE2 RAF1 MAP3K5 NEK7 UHMK1 STK11 VRK3 PAPSS1 TWF2 STK38L TGFBR2 DGKE STK39 PAK5 EGFR TSSK1B DLG4 ADK CSNK1D MVK CHEK1 AXL BCKDK LMTK2 FES CAMK2A CDK3 CDC42BPB POLR3K TRPM6 NEK8 DCLK2 HIPK4 RIOK1 STK10 ALPK1 ACVR2A NRBP2 PALS2 NEK5 IPMK SBK2 WNK4 GUCY2C MAPK11 MPP2 PHKB MARK2 NTRK3 PRKCA BCR HASPIN PRKCD PGK2 RPS6KL1 PFKM MINK1 SBK1 NLK GASK1A TEK ULK3 TSSK3 DYRK1A PIN1 MYT1 PKN3 EPHA2 GALK1 TAF1L PKD2L1 PIK3R4 TRIO PTK6 DGUOK PXK EPHA3 PANK1 CAMK2G FLT1 TRRAP LIMK2 TANK CSN3 PKLR PIK3C2G PIM1 ABL1 PASK BTK RAB32 WHR1 SBK3 SYK AKAP13 BAZ1B GSK3B NME3 EIF2AK1 MARK1 ANKK1 SCYL1 PTK2 LMTK1 NEK4 MAP3K21 ERN1 CIT CLK2 CDKL1 PRKAR2B CKMT1B CDK13 STRADB HIPK3 PRKCI TRIM66 MPP4 EPHA5 ADCK1 PI4K2B TEC TRIM33 ATM RIOK3 MAST1 MAP2K1 MIP TTBK2 CDKL3 PRKACA PLK2 ABCC1 PRP4K SRC RPS6KA2 RPS6KC1 CAMK2B ADCK5 PIP5K1C KSR2 TRIB2 PIK3C3 NEK1 TK1 MPP1 STK35 CSF1R BRSK2 LATS1 NTRK2 TAF9 EPHA7 FCSK DLG2 BAZ1A TAOK1 CLK3 PRKACG PRKAR1A RNASEL HERC2 DGKH RBKS DGKB AK2 SGK2 PDIK1L ETNK1 CLK4

Column: 12935_2021_2279_MOESM4_ESM.xlsx-Table_S3-Unnamed_1
Genes (414): ZAP70 GK PKD1 CLK4 PFKFB4 DGKA ETNK1 STK38L LMTK2 EPHA6 BRSK1 ITPKA TGFBR1 PAPSS2 PIK3CG AK2 FGFR3 ROCK2 BUB1 FLT4 MARK2 HERC2 MAPK7 TTBK1 TNNI3K CIT TRIB3 STC1 DGKQ EPHA7 MATK EGFR CILK1 MAP4K5 PRKAG2 EPHA2 PDPK1 PDK2 PANK1 MAPK8 WNK2 CSK DAPK1 RALB PXK CHKA MAST3 TRIM24 DYRK1B NADK CDK19 LMTK1 RPS6KA2 TBK1 RAPGEF3 RAF1 DYRK1A AURKB PIP5K1B RPS6KC1 HIPK2 NTRK1 MAP2K4 ADCK5 LCK MINK1 HCK RAB38 PTK2 EIF2AK1 PDGFRB PI4K2B TRIB2 PAK5 MAPK9 TRIM28 CAMK1G MVK FN3K PANK3 DGKG TNK2 PIM2 TTK MAP4K1 STK16 STK31 IRAK3 PRKAR2A PRKCG GSK3B DTYMK PRKCZ STK40 FAM20B ACVR2A PAK2 COQ8B SCYL1 EPHB6 PKN1 ACVR2B IRAK4 AURKA PRKAB2 HKDC1 EPHA1 GRK3 FAM20C RIPK2 MELK SYK CERKL CDK15 TYRO3 TAOK1 PLK4 NME1-NME2 IKBKE RPS6KA4 AK5 RFK KALRN PRKCQ MAP3K12 GRK2 PRKCE MAP3K6 PIK3C3 STK39 PRKAG1 DGUOK MAP3K1 TAF1L MAPK11 MAK NEK2 RIPK1 STK38 PTK6 MAG PRKACB DYRK4 PAK6 CDC42BPB CAMK2B ATR RAD18 YES1 CDC42BPG CAMKK1 ROR1 MPP2 EPHA10 ABR HK1 WEE1 STK17B PRKX EPHA5 CHEK1 DSTYK PIKFYVE DGKI PHKA1 GASK1A ACVR1B NDUFA10 FRK TRPM6 NAALADL1 NTRK3 RPS6KA6 AKT1 SHPK PINK1 STK10 TWF1 PAK1 IP6K1 ACVRL1 PRKAR2B SIK2 NUAK1 NLK LATS2 CKB SGK3 POMK PRKG1 PFKP OXSM CDK17 PRKD3 CDKL1 DCLK3 TTBK2 CERT1 MAST1 CAMK2A DGKZ PRKD2 STK33 HASPIN WNK1 BTK CKMT1B GRK6 MAP4K4 MAP3K14 BRAF TGFBR2 KHK IRAK1 MAPKAPK2 PRKAR1B PLK1 TJP2 WEE2 PSKH1 DLG1 ERBB4 LRRK1 NEK10 MAP3K19 PBK ITPK1 ALPK2 AKT3 MAP2K1 MAPK13 DGKE RAPGEF4 DDR1 PIK3CB ACTR2 CAMK1D MAP3K5 GSK3A MARK4 RAB32 MAPK1 EPHA8 PRKCD SPHK2 CHUK STK36 FES AAK1 MPP3 MAPK10 PRKD1 NUAK2 ULK1 AGER BUB1B CHEK2 CDK1 MAP3K11 MAP3K21 ALDH18A1 SGK2 PLK2 DGKB ERBB2 GNE STKLD1 ULK2 PNCK GALK1 PKMYT1 MAST4 TP53RK PRKCA TNK1 DLK1 MARK1 STK32C BAIAP2 RPS6KL1 IPMK PIK3R4 CDK2 RYK STK3 DYRK3 PKLR RIOK2 PRKCB INSR PDZD2 DLG2 PIP4K2B LMTK3 DLG3 STK32A DCLK1 CAMK1 MARVELD3 CDKL2 SMG1 MAGI2 CDK16 PAK3 NME6 MAP3K4 PIP5K1C DLG4 MAPKAPK3 CAMKK2 TESK1 FLT3 STYK1 PKN3 MAP4K2 GAK PRKCI TANK CKMT2 PCK2 NRBP2 STK17A EPHB4 PFKM TRIM33 ABL2 ERBB3 SNRK CDKL5 AKT2 STK35 DDR2 ROCK1 PIN1 PIK3C2B PHKG1 EVI5L LYN TAOK2 KDR PEAK1 SRPK2 CCT2 DAPK2 MAPK3 NEK6 CDK14 BMPR2 NME7 MAPK6 TK1 IKBKB GRK5 RPS6KB2 KSR1 CDK18 CDK20 CAMKV STK24 BRDT SLK STRADB PI4KA DGKH HK2 FGFR2 HK3 PRKAA2 STK25 MAP2K7 CAMK2G MAP3K10 HIPK4 ACVR1C SRM PRPS1L1 CDK4 NME4 KSR2 UHMK1 CDC42BPA EPHA4 STK32B RPS6KA5 CAMK4 RIPK3 FAM20A PKN2 PTK7 BAZ1A PIP4K2A PTK2B TESK2 PGK2 PRKAR1A BCR TJP1 SIK3 ARAF BRSK2 MOS PDXK CARD14 PKD2L1 ALPK1 MTOR ADCK1 TJP3 PRKACA MAP3K9 FGR TEK BMPR1A OBSCN

Column: 12935_2021_2279_MOESM4_ESM.xlsx-Table_S3-Unnamed_10
Genes (371): FN3K MARVELD3 MAPK9 GRK2 PBK EPHA8 DYRK1B CAMK2G RYK PHKA1 ERBB2 BTK PANK3 RIPK2 GRK6 MAP3K21 CHEK2 RPS6KA4 LMTK3 BRSK2 BAZ1A RIOK2 PKN2 DGKH ITPKA YES1 PI4KA PDZD2 ADCK1 MATK NDUFA10 KIT STK17A PDXK TWF1 PAPSS2 IRAK4 MPP2 ALPK3 PXK CDK2 TAOK2 TESK2 KALRN FLT4 NEK5 DLG1 ACVR1C PLK1 CDK14 TEK MAPK11 EPHB6 MAP3K6 CIT PIK3C2G SIK3 TGFBR1 PRKCG DCLK3 PRKG2 NME4 STK32C CHKB LCK MTOR NADK SYK PANK1 DYRK4 MAP4K1 KSR2 OXSM PKMYT1 TTBK2 DGUOK UHMK1 LATS2 NAALADL1 NME7 ABR PTK2B HK2 STK26 RIPK3 ITPK1 HIPK4 PAK2 NUAK1 STK38 MAP3K14 MAPK1 PRKAR1A OBSCN CAMKK2 PGK1 CDKL2 SPHK2 MAPK7 MAPKAPK3 STK33 SIK2 GSK3A MAG TEC ULK1 BAIAP2 BMPR1A STYK1 ACVR2A CAMK1 RAF1 TRPM7 DGKE CDC42BPA FGFR3 NTRK1 STK38L MAPK15 RPS6KC1 NRBP2 FAM20A PAK6 DLG3 NEK6 MAPK3 ROCK1 PIK3C2B MAPK10 PIK3CB FAM20B DGKB TNK1 EPHA3 RIPK1 MOS CSNK1A1 OXSR1 DAPK1 ALDH18A1 PINK1 PKDCC STK3 DYRK3 ULK2 PDK2 STK36 NLK CAMKK1 PTK7 TNK2 SGK2 IP6K1 RPS6KA2 DCLK1 TK1 PKD2L1 NEK10 PRKAG2 STK32A CSK MELK PIP4K2B NME9 STK31 CAMK1D PIP4K2A WNK2 ERN1 MAPKAPK2 PDGFRA BUB1B RAPGEF3 PNCK CAMKV HASPIN GAK SRPK3 IKBKE MAP4K2 CDK9 PRKD3 BMPR2 PFKP CAMK2B STK25 CAMK1G IKBKB GK HERC2 PAK3 TGFBR2 HK1 RAD18 IRAK1 MARK2 MLKL ROR2 MINK1 ETNK1 INSRR EPHA5 FGR TP53RK TRIB2 EPHA7 HK3 TYRO3 ZAP70 LYN PDGFRB RPS6KL1 CDK10 TTBK1 PRKCZ PIK3C3 ERBB3 PGK2 WEE1 SCYL1 PRKCQ ACVRL1 CHEK1 LMTK2 PDK1 TXK PIN1 PIM1 SRPK2 RAPGEF4 CAMK4 PRKAR2B MARK4 MVK TTK PRKCE TTN RAB38 RPS6KA6 PRKAR2A AK5 CHKA PFKM PTK6 CDK1 RPS6KA5 CDK17 EPHA1 NME1-NME2 CDK15 AK2 PKLR AURKB RAB32 STK40 MAP3K15 BMP2K PIK3CG STK10 DDR2 PHKG1 TJP3 AK7 HCK MAST1 MAST3 ALPK1 BUB1 AAK1 AKT3 PKN3 LMTK1 TRIB3 BRAF CKB PLK4 CDKL5 STK39 MAP3K9 ABCC1 DGKQ STK17B MKNK2 PIP5K1C CAMK2A CERT1 PKN1 PLK2 CDK5 DGKZ PRKACB BRDT GRK5 CDKL1 AURKA MAP2K4 GALK1 CERKL PAK5 EPHA2 SNRK EGFR CDK20 PFKFB4 EPHB4 TANK ROR1 PMVK PIP5K1B MAP3K8 IRAK3 ITK NTRK3 PRKX EVI5L ACVR1B PCK2 ARAF FES RET MPP3 NUAK2 MAP2K1 PIP4K2C EPHA10 HKDC1 DGKG KHK PRKAR1B MAK SLK MAP3K1 GRK3 PRKD1 MARK1 MAPK8 ADCK5 FAM20C DGKI TNNI3K STRADB EPHA4 PI4K2B PRKD2 MAP3K10 CSF1R CDK4 PDPK1 CDC42BPB KDR FGFR2 TRPM6 DTYMK BCR MAP3K12 PKD1 TRIM24 DSTYK PRKCB DLG2 BRSK1 ALPK2 DYRK1A PAK1 EPHA6 STKLD1 DLG4 NEK2 ERBB4 CKMT1B PTK2

Column: 12935_2021_2279_MOESM4_ESM.xlsx-Table_S3-Unnamed_19
Genes (51): STK4 SIK2 BMPR2 PIK3CB POLK MAP3K3 ROS1 CDK4 CDK10 CDKL5 CERT1 MAP3K2 AAK1 IGF2R MAP4K4 HIPK4 LCK NUAK1 NDUFA10 LATS2 PRKCE UHMK1 PIP4K2A MYLK2 SLK HK1 CDKL2 IPMK HK2 TTBK2 FAM20A TGFBR2 PRKCB MAST3 CAMK1D FRK ACTR2 RAB38 IP6K2 STC1 PIK3CD ABL2 ERN1 SRPK3 DLK1 HIPK3 ROCK2 FAM20B MAP3K19 DLG1 BMP2K

Column: 12935_2021_2279_MOESM4_ESM.xlsx-Table_S4-Unnamed_0
Genes (464): MAPK15 PAK6 PAK1 ADCK5 ATR PRKG1 PI4KA BTK RAB32 WEE2 RIPK2 ZAP70 MAP4K2 PEAK1 RAPGEF3 CHEK1 PKD1 TESK1 MAST1 EPHA7 TBK1 AKT3 SNRK CARD14 RALB KSR2 SRPK2 ADCK1 ITPK1 MAP2K7 INSRR CSNK1A1 ROR1 NAALADL1 DLG1 ABR LCK STK17A STK35 TYRO3 RPS6KA4 PINK1 MAP3K4 PRKCG SLK MAP4K5 PKDCC PHKA1 PKN1 TNK1 PCK2 TGFBR1 SMG1 MINK1 BRDT CDKL5 HIPK2 FLT3 LMTK1 EPHA1 SRM NEK10 IP6K1 PSKH1 NEK6 STK36 PRKAG2 BUB1B MAK AK2 MAST4 STK32A TESK2 PGK1 TRIB2 PIM2 ABL2 MAPK1 NDUFA10 OBSCN PRKAB2 MAP3K11 TRPM7 PDGFRA ETNK1 NME6 CAMK2B CDKL1 PRKD3 RPS6KA6 PDPK1 STK26 PIK3R4 STKLD1 CHUK MARK1 PIK3CB HIPK3 AKT2 MAP3K10 KALRN CDK4 PXK STK25 PIK3C2G MAP3K9 PFKP EVI5L PRKACB PMVK PAK5 CAMK4 PRKX MAGI2 KIT DGUOK PRKCQ DGKB NUAK1 EGFR TJP1 DLG2 DGKG STK3 EIF2AK1 GAK YES1 DYRK1B PLK2 MAP3K14 PRKAG1 FGFR3 BRSK1 TP53RK PLK4 STC1 PRKAR2B LRRK1 NLK FRK CIT LMTK2 PTK2 STK33 FAM20B HASPIN MAPK11 CDC42BPA PKN2 SIK3 TEK DYRK3 PIK3C2B GNE MAP3K8 TWF1 PIP5K1C MARK2 SCYL1 BCR PKMYT1 ERBB2 TGFBR2 RPS6KB2 STK32C PRKAR1A MAP3K15 IKBKB PRKCE AK5 AURKB PTK2B CDK18 RFK ACVR2B PIP4K2A ARAF BAIAP2 IPMK CILK1 STK16 FN3K STYK1 OXSM TAOK1 CDK20 CAMK1D CDC42BPG ALDH18A1 STK4 MAPK13 PDZD2 PFKM PDK1 GRK5 ROCK2 EPHA6 NUAK2 DGKE STK40 RPS6KC1 DYRK1A PKD2L1 GK PRKCA MAP4K1 SRPK3 EPHB6 ALPK3 NME7 PTK7 TJP3 IRAK3 PRKACA RYK FGR PBK MAP3K3 TTK PIM1 CDK10 CDKL2 TJP2 DLG3 PRPS1L1 RIPK3 KSR1 CSK TAOK2 DSTYK CHKB CKB PIP4K2B ACTR2 POMK DGKI MYLK2 WNK2 ROCK1 BMP2K TTN PI4K2B DGKZ LMTK3 MELK NEK2 MAPK6 MPP3 MAP4K4 CDK5 STK32B PDXK CAMKK2 OXSR1 EPHA5 POLK TNK2 PIP5K1B CDK17 PIK3C3 HK3 PRKD1 PRKD2 MKNK2 CKMT2 GRK2 MARK4 ACVRL1 MAP2K1 PNCK FAM20A CAMK1G ITK DGKQ PFKFB4 MAPK8 DDR1 AKT1 DLG4 TRIM28 TAF1L PRKAA2 STK31 ALPK2 CHEK2 DTYMK DDR2 ITPKA SHPK BRAF MAPKAPK2 RPS6KL1 WNK1 CAMK2G STRADB DCLK3 PIK3CD DLK1 PAK3 TNNI3K PKLR HCK ULK2 PRKCB STK39 GRK6 AURKA CLK4 DGKA PANK1 PGK2 EPHA8 IGF2R PRKAR2A IRAK1 RAPGEF4 NRBP2 HERC2 SPHK2 HKDC1 FES PRKCI CDK2 PKN3 CKMT1B AK7 TANK BRSK2 WEE1 PRKCZ EPHB4 CDK16 MAPK9 MAPKAPK3 MAP3K21 PHKG1 PAK2 CDK9 MAG DAPK2 PANK3 CERT1 PDK2 PRKG2 AGER MAPK3 BMPR1A PRKAR1B TRIM33 ROS1 DGKH RIOK2 PTK6 STK24 KDR ERBB3 STK38L RIPK1 CDK14 MARVELD3 DCLK1 ACVR2A MAP3K12 HK2 EPHA3 CHKA CDC42BPB TRPM6 MAP3K5 STK17B NME9 MLKL NTRK3 EPHA4 DAPK1 SIK2 MAP2K4 STK10 RPS6KA5 HK1 NADK BMPR2 GSK3A RET INSR CCT2 PDGFRB FLT4 ACVR1C PLK1 ERN1 MAPK7 ABCC1 RAF1 MOS COQ8B STK38 TRIB3 ALPK1 GALK1 PIKFYVE CDK15 MAP3K1 AAK1 FGFR2 PRKCD GSK3B MAPK10 GRK3 MPP2 CAMKV EPHA10 NTRK1 PAPSS2 UHMK1 LATS2 ULK1 SYK MVK CSF1R TXK CAMK1 IKBKE KHK TTBK1 PIK3CG SGK2 NME1-NME2 TTBK2 CERKL MTOR RPS6KA2 IP6K2 ACVR1B EPHA2 CDK1 BUB1 MATK MAP3K19 GASK1A PIN1 BAZ1A NEK5 TRIM24 RAB38 CDK19 CAMK2A ROR2 MAP3K2 TEC LYN NME4 DYRK4 TK1 IRAK4 CAMKK1 ERBB4 PIP4K2C FAM20C HIPK4 MAST3 SGK3 RAD18 MAP3K6

Column: 12935_2021_2279_MOESM4_ESM.xlsx-Table_S5-Unnamed_0
Genes (137): PAPSS2 RIPK1 STK10 GALK1 PGK2 TGFBR2 PKMYT1 ALPK1 DYRK3 INSRR GASK1A CSF1R OXSM FAM20C HKDC1 STK32A WEE1 MAPK7 IKBKE PRKD1 RAB38 AK2 TRIB2 ACVRL1 RAD18 EPHA1 CDK15 DDR2 TEC BAZ1A PDGFRB MAP3K14 NAALADL1 YES1 ERBB2 LYN ROR2 MAP3K19 NTRK1 STK26 IRAK3 MLKL PCK2 IRAK1 ITK WEE2 EPHB4 PBK NEK6 BMP2K MAPKAPK3 MARVELD3 MAK MAP3K8 ROCK1 CDC42BPG FAM20A TRIM24 EGFR HCK FES IRAK4 NME1-NME2 KDR NEK2 CDK1 BUB1 ZAP70 ALPK2 STRADB PHKG1 PIK3CG CDK2 PGK1 HK2 NUAK2 AURKA GK PTK7 IKBKB CHEK1 RAB32 AURKB MAP3K6 MELK SYK STK17B TK1 STK36 TXK DTYMK CDK4 LATS2 RYK PI4K2B PRKD3 TGFBR1 EPHA3 TANK PKN3 TRIB3 PIM1 EPHA2 NME4 HASPIN STK38 DDR1 RIPK3 MAPKAPK2 LCK MAP4K1 TWF1 AGER FGR STK33 FLT4 TTK STK17A PRKX HK3 STK32B PLK1 PRKD2 CERKL CHEK2 PLK4 BUB1B PRPS1L1 PDK1 BTK PDGFRA STC1 ARAF PFKFB4 ROR1 DLK1 MAP3K1

Column: 12935_2021_2279_MOESM4_ESM.xlsx-Table_S6-Unnamed_16
Genes (5): CHEK1 PLK2 PDPK1 HERC2 NEK6

Column: 12935_2021_2279_MOESM4_ESM.xlsx-Table_S6-Unnamed_17
Genes (5): PLK2 RIPK1 CDK2 CHEK1 PIP4K2A

Column: 12935_2021_2279_MOESM4_ESM.xlsx-Table_S6-Unnamed_18
Genes (5): PKMYT1 PIP4K2C PIP4K2A TGFBR2 CHEK1

Column: 12935_2021_2279_MOESM4_ESM.xlsx-Table_S6-Unnamed_19
Genes (7): FN3K HERC2 CDK1 PIP4K2A PRKAA2 PIP4K2C CDK4

Column: 12935_2021_2279_MOESM4_ESM.xlsx-Table_S6-Unnamed_20
Genes (5): AURKB CDK4 CDK1 PRKAA2 PLK4

Column: 12935_2021_2279_MOESM4_ESM.xlsx-Table_S6-Unnamed_21
Genes (7): PRKCA BUB1B PLK4 FAM20C AURKB CDK1 CHEK2

Column: 12935_2021_2279_MOESM4_ESM.xlsx-Table_S6-Unnamed_22
Genes (6): AURKB CHEK2 MAPK11 WEE1 BUB1B CHEK1

Column: 12935_2021_2279_MOESM4_ESM.xlsx-Table_S6-Unnamed_23
Genes (8): PRKCB PRKCA PIP4K2B CHEK2 WEE1 POMK MAPK11 BUB1B

Column: 12935_2021_2279_MOESM4_ESM.xlsx-Table_S6-Unnamed_24
Genes (7): MAPK11 WEE1 IKBKE PLK1 BUB1B PIP4K2B PRKCB

Column: 12935_2021_2279_MOESM4_ESM.xlsx-Table_S6-Unnamed_25
Genes (5): WEE1 TK1 PRKCB PIP4K2B PLK1

Column: 12935_2021_2279_MOESM4_ESM.xlsx-Table_S7-Unnamed_1
Genes (30): LCK CHEK2 CDK15 IKBKB CDK4 PDGFRB LYN TTK PIK3CG MELK CDK2 KDR WEE1 AURKB PLK4 CHEK1 NEK2 BUB1 EGFR BUB1B PBK FGR HASPIN AURKA PKMYT1 CDK1 YES1 TK1 HCK PLK1

Column: 12935_2021_2279_MOESM4_ESM.xlsx-Table_S7-Unnamed_4
Genes (30): BTK CDK2 WEE1 ZAP70 PBK HASPIN PLK1 HCK EGFR MELK CDK1 WEE2 FGR AURKB PKMYT1 TK1 CHEK1 BUB1B LCK NEK2 BUB1 LYN CDK4 SYK TTK AURKA PLK4 YES1 CDK15 CHEK2

Column: 12935_2021_2279_MOESM4_ESM.xlsx-Table_S7-Unnamed_7
Genes (30): PDGFRB AURKA NEK2 AURKB CDK4 PLK4 YES1 HCK PBK WEE2 LCK CDK1 LYN MELK CHEK1 CDK15 TTK CDK2 PIK3CG BUB1B CHEK2 PKMYT1 KDR TK1 BUB1 PLK1 WEE1 HASPIN FGR EGFR

Column: 12935_2021_2279_MOESM4_ESM.xlsx-Table_S7-Unnamed_9
Genes (26): CDK4 CHEK1 PLK1 LCK FGR MELK AURKB WEE1 BUB1B LYN AURKA CDK15 PBK TK1 TTK NEK2 CDK1 CDK2 HCK EGFR BUB1 YES1 CHEK2 PKMYT1 PLK4 HASPIN

Column: 12935_2021_2279_MOESM4_ESM.xlsx-Table_S7-Unnamed_12
Genes (30): CDK2 CDK4 FGR PLK4 IKBKB TK1 YES1 LCK BUB1B BUB1 WEE1 LYN PDGFRB PLK1 TTK CHEK2 NEK2 AURKB SYK PBK HASPIN HCK EGFR PKMYT1 MELK BTK AURKA CHEK1 CDK1 KDR

Column: 12935_2021_2279_MOESM4_ESM.xlsx-Table_S7-Unnamed_15
Genes (30): AURKB ZAP70 TTK BUB1B TK1 PBK HASPIN CDK4 BTK YES1 CDK15 PLK1 HCK MELK AURKA LYN SYK CHEK1 BUB1 NEK2 CDK1 CDK2 EGFR PLK4 PKMYT1 WEE1 CHEK2 LCK ITK FGR

Column: 12935_2021_2279_MOESM4_ESM.xlsx-Table_S7-Unnamed_18
Genes (30): SYK HASPIN CDK4 LCK MELK NEK2 PDGFRB TK1 LYN PLK1 YES1 CDK1 EGFR FGR PBK PLK4 TTK WEE1 BUB1 HCK CHEK1 PKMYT1 IKBKB CHEK2 AURKA BUB1B BTK ZAP70 CDK2 AURKB

Column: 12935_2021_2279_MOESM4_ESM.xlsx-Table_S7-Unnamed_20
Genes (27): TTK SYK LCK PLK4 BUB1 TK1 AURKB NEK2 AURKA EGFR YES1 HCK CDK1 LYN CDK2 CHEK2 HASPIN PLK1 PKMYT1 CDK4 PBK WEE1 MELK FGR CHEK1 BUB1B BTK

Column: 12935_2021_2279_MOESM4_ESM.xlsx-Table_S7-Common_hub_kinases_in_Primary_and_Recurrent_GBM_from_top_30_hub_kinases_in_each_case; 12935_2021_2279_MOESM4_ESM.xlsx-Table_S9-Unnamed_7; 12935_2021_2279_MOESM4_ESM.xlsx-Table_S10-Unnamed_1; 12935_2021_2279_MOESM4_ESM.xlsx-Table_S11-Unnamed_0; 12935_2021_2279_MOESM4_ESM.xlsx-Table_S12-Unnamed_0
Genes (25): HCK TK1 CDK4 AURKA CHEK2 YES1 PBK PLK4 HASPIN LCK PKMYT1 MELK BUB1B TTK NEK2 PLK1 WEE1 AURKB CHEK1 CDK1 CDK2 LYN FGR EGFR BUB1

Column: 12935_2021_2279_MOESM4_ESM.xlsx-Table_S9-Unnamed_14
Genes (16): PLK1 CDK2 AURKB YES1 CHEK1 PBK NEK2 CDK4 TK1 CHEK2 AURKA MELK CDK1 WEE1 TTK HASPIN

Column: 12935_2021_2279_MOESM4_ESM.xlsx-Table_S13-Unnamed_1; 12935_2021_2279_MOESM4_ESM.xlsx-Table_S15-Unnamed_5
Genes (114): TTK NAALADL1 PGK2 NME2 STK32A MAK ALPK1 PRKX MAPKAPK3 RIPK1 TRIB3 AK2 WEE1 ZAP70 IKBKE ALPK2 STK17B BUB1 ERBB2 EGFR GASK1A CDK2 PTK7 CHEK1 AURKB DDR2 CDK15 PKN3 TRIM24 MAP3K1 AGER BUB1B FLT4 RIPK3 EPHA1 AURKA PHKG1 PIK3CG GALK1 DLK1 MAPKAPK2 CDC42BPG DDR1 OXSM BAZ1A HASPIN HKDC1 TK1 BTK HCK ROR1 RAD18 RYK FAM20C NEK2 HK2 LCK STRADB STK32B PAPSS2 NEK6 IRAK3 MAP3K6 NTRK1 TGFBR2 PRKD1 CHEK2 CERKL EPHA2 CDK4 IRAK4 PRPS1L1 ACVRL1 PKMYT1 PI4K2B STK10 LATS2 LYN MAP3K19 MARVELD3 RAB32 PRKD2 PLK4 STK36 PRKD3 PBK YES1 STC1 HK3 NME4 NUAK2 STK17A CDK1 MAPK7 DYRK3 EPHB4 FGR MELK SYK IKBKB TANK TGFBR1 TRIB2 RAB38 WEE2 KDR STK33 PLK1 STK38 FAM20A DTYMK PFKFB4 TWF1 PDGFRB

Column: 12935_2021_2279_MOESM4_ESM.xlsx-Table_S13-Unnamed_2; 12935_2021_2279_MOESM4_ESM.xlsx-Table_S15-Unnamed_6
Genes (114): EPHB4 NEK6 HK3 MAP3K1 ACVRL1 PLK4 STK32B HASPIN TGFBR2 NME1-NME2 HKDC1 FAM20C BAZ1A CHEK2 HCK NEK2 PAPSS2 CDC42BPG PI4K2B AK2 MELK WEE1 GALK1 BTK DLK1 ALPK2 MAP3K6 STK33 AURKB TK1 CDK2 NAALADL1 RYK BUB1B STK36 LCK EPHA2 MARVELD3 PTK7 MAPKAPK2 TRIB2 SYK FLT4 PGK2 PRKD2 TWF1 MAP3K19 DYRK3 PRKX RAD18 CDK4 TGFBR1 RIPK1 IRAK3 STK17A GASK1A DDR2 PKMYT1 STK17B FAM20A TRIM24 PHKG1 CDK15 OXSM NME4 NUAK2 IKBKE IKBKB AGER STK38 PFKFB4 LATS2 AURKA NTRK1 HK2 IRAK4 PKN3 PIK3CG YES1 EGFR PBK MAK PLK1 RAB38 ALPK1 ROR1 LYN KDR EPHA1 CHEK1 TTK DTYMK MAPKAPK3 ERBB2 STC1 PRKD3 RAB32 PDGFRB TRIB3 STK32A FGR PRKD1 ZAP70 STRADB DDR1 BUB1 MAPK7 TANK STK10 RIPK3 CERKL CDK1 PRPS1L1 WEE2

Column: 12935_2021_2279_MOESM4_ESM.xlsx-Table_S13-Unnamed_5; 12935_2021_2279_MOESM4_ESM.xlsx-Table_S13-Unnamed_6
Genes (37): HASPIN IKBKB MAP3K6 CDK4 NEK2 STK33 YES1 STK38 PRKD2 MAK STK17B AURKB PI4K2B MAPKAPK3 CHEK1 TTK TWF1 STK17A RIPK1 CDK2 TRIB3 TK1 MELK CDK1 TRIM24 PBK PLK1 AURKA WEE1 NEK6 BAZ1A HK2 FLT4 CHEK2 RAD18 MAPK7 PKN3

Column: 12935_2021_2279_MOESM4_ESM.xlsx-Table_S13-Unnamed_9; 12935_2021_2279_MOESM4_ESM.xlsx-Table_S15-Unnamed_13
Genes (125): MAP3K1 PCK2 MLKL NME4 ALPK2 AK2 PI4K2B RAB38 INSRR PRKX FGR CSF1R STK33 MAP3K14 ACVRL1 TRIB2 PRKD1 DTYMK PGK1 BTK CERKL FAM20A IRAK4 HK3 SYK EPHA2 PKMYT1 ERBB2 CDK2 MAK STK17A NUAK2 NEK6 RIPK3 HKDC1 NEK2 CHEK1 CDK4 TWF1 STK32A BUB1 LCK PRKD3 PHKG1 YES1 PTK7 PDK1 TEC BAZ1A RAD18 RYK HASPIN NME2 ZAP70 STK26 ARAF MARVELD3 HCK PFKFB4 MAPK7 PRKD2 EGFR IKBKE PBK FES AURKB DYRK3 LYN TRIM24 GALK1 HK2 PIK3CG FAM20C MAP3K8 TGFBR2 ROCK1 MELK STK10 CDK1 TK1 FLT4 OXSM KDR IKBKB MAPKAPK2 EPHB4 TTK PDGFRA PLK1 STK17B EPHA3 PGK2 IRAK3 WEE1 TANK PAPSS2 IRAK1 TXK RIPK1 ALPK1 LATS2 MAP3K6 PIM1 TRIB3 TGFBR1 NTRK1 NAALADL1 EPHA1 STK38 BMP2K STK36 MAP4K1 ROR1 ITK RAB32 ROR2 PDGFRB BUB1B PLK4 GK MAPKAPK3 DDR2 AURKA CDK15 CHEK2

Column: 12935_2021_2279_MOESM4_ESM.xlsx-Table_S13-Unnamed_10; 12935_2021_2279_MOESM4_ESM.xlsx-Table_S15-Unnamed_14
Genes (125): AURKB EPHA1 NTRK1 MAP3K8 PRKD3 PIM1 CDK15 PGK1 MAP4K1 PRKX PIK3CG PGK2 MAP3K1 NEK6 INSRR STK36 MAK MLKL TANK BAZ1A PLK1 NME4 IKBKE IRAK4 GALK1 MAPKAPK2 PTK7 RIPK1 HK2 BUB1B MELK RAD18 NME1-NME2 FAM20A EPHA2 PDGFRA DDR2 EGFR SYK BMP2K KDR PKMYT1 DTYMK RAB32 HASPIN ARAF TWF1 MAP3K14 STK32A BUB1 TTK PDGFRB MAPKAPK3 EPHB4 CHEK1 YES1 PAPSS2 PFKFB4 STK17B CDK1 IKBKB FLT4 PRKD1 CDK2 TGFBR2 FGR AURKA CERKL MAPK7 STK10 RAB38 ROCK1 TGFBR1 PRKD2 BTK AK2 HCK ALPK1 WEE1 IRAK3 MAP3K6 CHEK2 ROR1 PLK4 STK17A GK MARVELD3 NAALADL1 LATS2 LYN ACVRL1 STK38 ALPK2 OXSM TEC RYK TRIB2 ZAP70 HK3 PDK1 TRIM24 ERBB2 ROR2 PCK2 NEK2 STK26 FES EPHA3 ITK NUAK2 HKDC1 STK33 FAM20C TRIB3 LCK TXK IRAK1 RIPK3 PBK PI4K2B CSF1R TK1 PHKG1 CDK4 DYRK3
